Paper: PMC9004053
Source: Rummagene, which extracts columns of genes from supplementary tables. Genes are given as human symbols even where the study used another organism, and not in the table's order.

Column: 12864_2022_8515_MOESM11_ESM.xlsx-Sheet1-Unnamed_7
Caption: Additional file 11. 12864_2022_8515_MOESM11_ESM.xlsx
Genes (1435): AACS, AAGAB, AARS1, AASDHPPT, AASS, AATF, ABCA5, ABCC9, ABHD17B, ABL1, ABL2, ABLIM1, ABLIM2, ABRAXAS2, ACACA, ACACB, ACADL, ACADM, ACAT1, ACBD5, ACIN1, ACOX1, ACSL1, ACSL3, ACSS3, ACTG1, ACTN2, ACTN4, ACVR1, ADAM17, ADAM19, ADAMTS20, ADAMTS6, ADAT1, ADCY2, ADD1, ADPRM, AEBP2, AFDN, AFF2, AFF4, AFG3L2, AFTPH, AGBL3, AGGF1, AGO4, AGPS, AHCTF1, AIDA, AIFM2, AIMP1, AKAP9, AKT3, ALCAM, ALDH7A1, ALG6, ALPK2, AMACR, AMBRA1, AMOT, AMOTL1, AMPD1, AMZ2, ANGEL2, ANGPT1, ANK2, ANK3, ANKDD1B, ANKFY1, ANKHD1, ANKIB1, ANKRA2, ANKRD12, ANKRD13C, ANKRD17, ANKRD2, ANKRD23, ANKRD28, ANKRD42, ANKRD6, ANKS1A, ANO10, ANO5, ANTXR2, ANXA7, AP1AR, AP1B1, AP2A1, AP2A2, AP3S2, APBB2, APC, API5, APLF, APLP2, APOO, APPBP2, ARAF, ARCN1, AREL1, ARFGAP3, ARFGEF1, ARFGEF2, ARHGAP10, ARHGAP12, ARHGAP21, ARHGAP23, ARHGAP26, ARHGAP6, ARHGEF12, ARHGEF2, ARHGEF26, ARHGEF6, ARID2, ARID4B, ARIH1, ARIH2, ARL1, ARL2BP, ARL6, ARMH3, ARPP21, ART3, ASAH1, ASAP2, ASB1, ASB4, ASXL2, ATAD1, ATAD2, ATE1, ATF7IP, ATG16L1, ATG2B, ATG4C, ATG7, ATP11C, ATP13A1, ATP13A3, ATP1A2, ATP2A1, ATP5F1A, ATP5F1B, ATP6V0A2, ATP6V1C1, ATP7A, ATP9A, ATR, ATRN, ATRNL1, ATXN2, ATXN2L, AVL9, AZI2, AZIN1, B3GLCT, BAG1, BARD1, BAZ1A, BAZ1B, BAZ2B, BBS2, BBS7, BCAM, BCAT1, BCL2L13, BDP1, BICC1, BICRAL, BIN1, BIRC2, BIRC6, BLTP1, BLTP2, BMPR1B, BMPR2, BOLL, BRAF, BRCA1, BRD10, BRD4, BTBD7, BUD23, BZW1, C19orf47, C1orf21, C2CD3, C2orf42, C2orf76, C6orf89, CAB39L, CACNA2D1, CACNB2, CALCOCO2, CAMK2D, CAMSAP2, CANX, CAPN3, CAPN7, CAPRIN1, CARNMT1, CASD1, CASP10, CAT, CBFA2T2, CBL, CBX1, CCDC186, CCDC6, CCDC66, CCDC69, CCNH, CCNI, CCNYL1, CCSER2, CCT3, CD44, CDC14A, CDC26, CDC27, CDC42, CDC42BPA, CDC42BPB, CDK13, CDK5RAP1, CDKAL1, CEACAM16, CENPK, CEP135, CEP162, CEP192, CEP295, CEP63, CEP70, CHD1, CHD2, CHD7, CHD8, CHORDC1, CHUK, CLASP2, CLCN1, CLEC2D, CLIP1, CLIP4, CLNS1A, CLPX, CMAS, CMPK2, CNN2, CNOT1, CNOT11, CNOT2, CNTLN, COL11A1, COL14A1, COL5A3, COPA, COPG2, COPS4, COPS7B, COX5A, CPEB3, CPEB4, CPED1, CPLANE1, CPNE3, CPSF3, CPT2, CREBBP, CRLS1, CSDE1, CSGALNACT2, CSNK1E, CTIF, CTNNA1, CTR9, CTSS, CUL1, CUL5, CWC27, CWF19L2, CYRIB, DARS1, DARS2, DBT, DCAF10, DCAF13, DCAF17, DCBLD1, DCLRE1C, DCP2, DCUN1D1, DCUN1D2, DCUN1D4, DDHD1, DDHD2, DDI2, DDX17, DDX21, DDX46, DDX50, DDX52, DDX54, DDX6, DEK, DENND4A, DENND4C, DENND6A, DEPDC5, DEPTOR, DERA, DERL1, DHRS1, DHRS7C, DHX16, DHX36, DHX8, DIAPH2, DICER1, DIP2B, DISC1, DLD, DLG1, DLGAP5, DMD, DMXL1, DNAJB7, DNAJC10, DNAJC11, DNAJC13, DNAJC14, DNAJC16, DNAJC7, DOCK9, DPP8, DPYSL2, DRG1, DST, DTL, DTNBP1, DZIP3, E2F3, E2F6, EAPP, EARS2, EBF3, ECD, ECH1, ECPAS, ECSIT, EDC3, EDEM3, EDRF1, EEA1, EEF2K, EFR3B, EFTUD2, EHBP1, EIF2AK1, EIF2B5, EIF3A, EIF3E, EIF4A2, EIF4E3, ELL2, ELP1, ELP2, EMC2, EMC3, EML4, EMSY, ENO1, ENOPH1, ENPEP, ENPP2, ENTREP1, EP300, EP400, EPB41L4A, EPHA3, EPHB2, EPRS1, EPS15, EPS15L1, ERBIN, ERC1, ERCC6, ERCC6L2, ERG, ERGIC1, ERGIC2, ERI3, ERMP1, ESCO1, ESD, ESYT2, ETFA, ETFDH, EXOC1, EXOC2, EXOG, EXOSC9, EXTL3, EZH1, EZH2, F8, FAM114A2, FAM120A, FAM133B, FAM13B, FAM13C, FAM53B, FAN1, FANCD2, FANCM, FBLIM1, FBP2, FBXL20, FBXL4, FBXO11, FBXO30, FBXO38, FBXO9, FBXW4, FCHO2, FCHSD2, FDFT1, FERMT2, FERRY3, FES, FGD6, FGFR1, FH, FHIP2A, FHOD3, FILIP1, FKBP8, FKBP9, FKTN, FLVCR1, FMNL2, FNDC5, FOXK1, FOXK2, FOXM1, FOXN2, FOXO3, FRA10AC1, FRMD4B, FRMD6, FUBP1, FUNDC2, FXR1, FYCO1, FYTTD1, G2E3, GABBR1, GABPB2, GALK2, GALNT1, GALNT11, GALNT2, GANC, GAPVD1, GART, GBA1, GBF1, GCC2, GDAP2, GDI2, GFPT1, GGCX, GGNBP2, GKAP1, GLG1, GLS, GLYR1, GMPR, GNAI2, GNL3, GOLGA4, GOLGA5, GOLPH3L, GORASP2, GOSR1, GPALPP1, GPAM, GPAT3, GPATCH2L, GPBP1, GPHN, GPKOW, GRAMD1C, GRB10, GRIP2, GSK3B, GSR, GTF2E2, GTF2I, GTF3C1, GUCY1A2, GYS1, HACE1, HADH, HADHA, HARS2, HBS1L, HDAC2, HDLBP, HEATR5A, HEATR5B, HECTD1, HELQ, HERC3, HIPK1, HIPK3, HMBOX1, HMGCL, HMMR, HNRNPH3, HNRNPM, HNRNPU, HOMER1, HPS3, HPS5, HS2ST1, HSD17B12, HSDL2, HSF2, HSF2BP, HSPA13, HSPA4, HSPA9, HSPD1, HTT, HUWE1, HYCC1, IBTK, IDH1, IDH2, IDH3A, IFRD1, IFT25, IGDCC4, IGF2R, IL11RA, IL4R, IL6ST, ILF3, IMMP1L, INO80, INO80D, INPP4B, INPP5F, INTS10, INTS14, INTS2, INTS8, INVS, IPO7, IPO8, IQCB1, ISM1, ITCH, ITGA2, ITGAV, ITGB8, ITM2B, ITSN2, JAG2, JAK2, JMJD1C, KANSL1, KANSL1L, KAT14, KAT6A, KAT6B, KATNAL1, KATNBL1, KCMF1, KCNN2, KCNT2, KDM1A, KDM3A, KDM3B, KDM5B, KDM7A, KDR, KIF13A, KIF13B, KIF1B, KIF21A, KIF5B, KIFAP3, KLHDC8B, KLHL20, KLHL24, KLHL3, KMT2E, KPNA1, KPNB1, KREMEN1, KRIT1, KTN1, KYAT1, L3MBTL3, LACTB2, LAMC1, LAPTM4B, LARP4B, LCORL, LDB2, LDHA, LDLRAD3, LIFR, LIN54, LIX1L, LMAN1, LMBR1L, LMBRD2, LMLN, LNPK, LONRF1, LPGAT1, LRCH1, LRCH3, LRIG1, LRP5, LRP6, LRPPRC, LRRC40, LRRFIP2, LRRK2, LSG1, LSM14A, LTN1, LUC7L, LVRN, LYRM7, LYST, MACF1, MACROH2A1, MAGT1, MAN1A2, MAN2A1, MAN2B1, MAP2K4, MAP3K2, MAP3K3, MAPK1, MAPK8, MARCHF6, MARCHF7, MASTL, MBNL1, MBTPS2, MCCC1, MCMBP, MCUR1, MDM2, MDM4, ME1, MED13, MED14, MED15, MED17, MED21, MED6, MEF2C, MEMO1, METAP2, METTL14, METTL8, METTL9, MFSD11, MGRN1, MIB1, MICAL3, MICU1, MICU3, MIER3, MIGA1, MINDY1, MINDY3, MITD1, MIX23, MKLN1, MLLT10, MMAA, MMP16, MMS19, MOCS2, MON2, MORC3, MPDZ, MPHOSPH10, MPHOSPH8, MPHOSPH9, MRPS35, MRPS5, MRS2, MRTFA, MSH3, MTARC2, MTERF3, MTFR1, MTHFD1, MTHFD2L, MTIF2, MTM1, MTMR1, MTMR14, MTMR2, MTMR3, MTOR, MTREX, MTX2, MX2, MYBPC1, MYBPH, MYCBP2, MYH9, MYL1, MYO18B, MYO1E, MYO5A, MYOM1, MYOT, MYPN, N4BP1, N4BP2, NAA15, NAA16, NAA35, NAA50, NADK2, NAF1, NAP1L1, NARS1, NARS2, NBR1, NCBP3, NCKAP1, NCOA1, NCOA3, NCOA4, NCOA5, NCOA6, NCOR1, NDFIP2, NDRG3, NDUFA10, NDUFS1, NDUFV2, NECTIN3, NEK1, NEK9, NELFCD, NEMF, NEMP2, NEXN, NF1, NFAT5, NFATC2, NFS1, NFYC, NGLY1, NHEJ1, NIBAN3, NID2, NIPAL3, NIPBL, NKAP, NKTR, NLE1, NMT1, NNT, NOL10, NOP58, NOS1, NOX4, NPAT, NPEPPS, NPRL3, NPTN, NR1H3, NR2C1, NRDC, NRK, NSD1, NSD2, NSD3, NSUN2, NSUN6, NUCB1, NUCKS1, NUDT9, NUP153, NUP155, NUP98, NUS1, OBI1, ODAD4, ODR4, OPHN1, ORC3, ORC4, ORC5, OSBP, OSBPL1A, OSBPL6, OSBPL9, OSGEPL1, OSGIN2, OTUD4, OTUD7B, OXA1L, OXCT1, P2RX6, P4HA1, P4HA3, PAAF1, PABPC4, PAFAH1B1, PAICS, PAIP1, PAK1, PAK2, PALM2AKAP2, PALMD, PAN3, PANK1, PANK2, PAPOLA, PARD3, PARG, PARL, PARP1, PCCB, PCDH17, PCGF3, PCID2, PCMT1, PCMTD1, PCNX1, PCNX4, PCYT1A, PDCD4, PDE4D, PDE5A, PDE7A, PDE7B, PDHX, PDK1, PDK4, PDLIM5, PDS5A, PECAM1, PECR, PFKFB1, PGLS, PGM1, PGM2L1, PGM5, PHC3, PHF20L1, PHF8, PHKB, PHTF1, PHTF2, PI4KA, PIGX, PIK3C2B, PIK3C3, PIKFYVE, PINK1, PIR, PKD2, PKN2, PLCB1, PLCB4, PLCE1, PLCL1, PLCL2, PLEKHM1, PLPP1, PLPP3, PLXDC1, PMS1, PMS2, POGZ, POLB, POLH, POLI, POLK, POLR3E, POPDC1, POPDC3, POU2F1, PPARA, PPHLN1, PPIG, PPIL4, PPM1B, PPM1G, PPP1CB, PPP1CC, PPP1R21, PPP2CB, PPP2R1B, PPP2R5A, PPP3CB, PPP4R3A, PPP4R3B, PPP6R2, PPP6R3, PPTC7, PRCC, PRDM4, PRDM5, PREPL, PREX2, PRKAA2, PRKACA, PRKAR1A, PRKAR2A, PRKCA, PRKCI, PRKCQ, PRKD2, PRKDC, PRKRIP1, PRMT1, PRMT9, PRPF39, PRPF40A, PRPF8, PRRC2C, PSIP1, PSMA1, PSMA4, PSMA6, PSMC6, PSMD13, PSMD2, PSME4, PSPC1, PSTPIP2, PTBP1, PTBP3, PTCD3, PTDSS1, PTEN, PTGES3, PTPN11, PTPN21, PTPN4, PTPN9, PTPRA, PUM2, PXK, PYGM, QRICH1, QSER1, QTGAL, RAB10, RAB11A, RAB14, RAB18, RAB21, RAB23, RAB3GAP1, RAB3GAP2, RABGEF1, RABGGTA, RAD23B, RAD51, RAD52, RALGPS1, RANBP9, RAPGEF2, RASA1, RAVER2, RB1, RBL1, RBM25, RBM26, RBM33, RBM39, RBM5, RBM6, RBMS2, RBPJ, RC3H1, RCC1, RCOR1, RCSD1, RDH11, RDX, RELCH, RELL1, REPS1, REV1, REXO4, RGS7, RHBDD1, RHEB, RHOBTB3, RHOT1, RIC1, RIC8B, RICTOR, RIF1, RILPL1, RINT1, RIOK2, RLIG1, RMDN1, RMND1, RMND5A, RNF10, RNF111, RNF121, RNF13, RNF138, RNF14, RNF141, RNF149, RNF157, RNF180, RNF2, RNFT1, ROCK1, RPAP1, RPAP2, RPN1, RPRD1B, RPRD2, RPS10, RPS6KA3, RPS6KA6, RPS6KB1, RRP15, RSF1, RTF1, RUFY1, RUFY2, RUNX1T1, RUSC2, RXFP1, RYK, RYR1, SAE1, SAMD8, SARNP, SART3, SAV1, SBNO1, SCAF11, SCAF4, SCAF8, SCAI, SCAP, SCML2, SDAD1, SDHAF2, SDK2, SEC23A, SEC23B, SEC24A, SEC24B, SEC31A, SEC62, SEC63, SECISBP2L, SELENOI, SENP2, SENP5, SENP6, SENP7, SEPTIN6, SEPTIN7, SEPTIN9, SETD2, SETD3, SETD7, SETDB2, SETX, SFXN4, SGCB, SGO1, SGPL1, SGSM3, SGTA, SH3BGR, SH3BP2, SH3GL3, SH3PXD2A, SHOC2, SHPRH, SIK3, SIMC1, SIPA1L2, SIRT1, SKIC8, SKP2, SLAIN2, SLC12A2, SLC22A3, SLC25A16, SLC25A24, SLC25A26, SLC25A3, SLC25A36, SLC25A46, SLC29A2, SLC30A7, SLC30A9, SLC33A1, SLC35E1, SLC35F5, SLC38A1, SLC38A10, SLC38A9, SLC45A4, SLC8A3, SLC9A2, SLC9A6, SLC9A7, SLK, SMAD3, SMAD4, SMAP2, SMARCA2, SMARCA5, SMARCB1, SMC3, SMC4, SMC6, SMG7, SMTNL2, SNAP47, SNAPC3, SNRK, SNRNP40, SNTB2, SNX13, SNX14, SNX27, SNX30, SNX9, SOAT1, SON, SORBS1, SOS2, SOX13, SPARCL1, SPATA6, SPATS2L, SPECC1L, SPICE1, SPPL3, SPRED1, SPRED2, SRBD1, SRFBP1, SRP54, SRP72, SRPK2, SRSF11, SS18, SSH2, ST13, ST7L, STAG2, STAM2, STARD7, STAT5A, STIM1, STIP1, STK3, STON2, STRBP, STT3A, STT3B, STX12, STX17, STXBP3, STYX, SUCLA2, SUCLG1, SUGT1, SULF1, SULF2, SUMF1, SVIL, SWT1, SYNCRIP, SYNE2, SYNE3, SYNJ1, SYNJ2BP, SYNRG, TACC2, TAF11, TAF4B, TAF6L, TANK, TARBP1, TARS1, TASOR, TATDN3, TBC1D14, TBC1D15, TBC1D19, TBC1D22A, TBC1D32, TBC1D5, TBC1D8, TBCD, TBL1X, TBX15, TCERG1, TCF4, TCP1, TCTN1, TDG, TEAD1, TEAD4, TENT2, TERF1, TESK2, TEX10, TEX2, TEX9, TFRC, TGDS, TGFBRAP1, THOC2, THOC7, THUMPD2, TIAM2, TIGAR, TIPIN, TIPRL, TLK1, TLK2, TM9SF3, TMEM120B, TMEM131, TMEM245, TMEM255A, TMEM33, TMEM38A, TMEM39A, TMEM43, TMEM44, TMEM59, TMEM65, TMOD1, TMTC3, TMX1, TNFRSF21, TNIK, TNKS2, TNNT1, TNPO1, TNS3, TOGARAM1, TOMM20, TOP1, TOP2A, TOP2B, TPI1, TPK1, TPM1, TRAF6, TRAK1, TRAM1, TRAP1, TRAPPC11, TRAPPC13, TRAPPC4, TRAPPC6B, TRAPPC9, TRIM37, TRIM72, TRIP11, TRMT11, TRPC4, TRPM7, TSHZ2, TSLIG3B, TTC13, TTC17, TTC23, TTC3, TTC39C, TTC4, TTLL7, TUBD1, TUBGCP3, TUBGCP4, TUT4, TUT7, TXNIP, TXNL1, TXNRD3, U2SURP, UACA, UBAC2, UBE2G1, UBE2H, UBE2J2, UBE2K, UBE3A, UBE3B, UBN2, UBP1, UBQLN1, UBR1, UBR7, UBXN4, UCHL3, UIMC1, UNC45B, UPRT, URI1, UROS, USP12, USP16, USP18, USP24, USP25, USP28, USP30, USP33, USP37, USP4, USP45, USP53, USP7, USP8, USP9Y, UTP18, UTP6, UVRAG, UXT, VASH2, VCAN, VCL, VDAC1, VLDLR, VMP1, VPS13A, VPS26A, VPS36, VPS45, VPS53, VRK2, WAC, WAPL, WBP11, WDFY3, WDHD1, WDR26, WDR33, WDR36, WDR48, WDR7, WDR70, WDR75, WDR76, WHAMM, WIPI1, WNK1, WRN, WSB2, WWC3, WWP1, XPA, XPO1, XPO4, XPO6, XPO7, XPOT, XPR1, XRCC4, XRCC5, XRN1, XRN2, XYLT2, YAP1, YBX3, YME1L1, YTHDC2, ZBTB10, ZBTB11, ZC3H14, ZC3H15, ZC3H6, ZCCHC7, ZDHHC20, ZDHHC7, ZFPM2, ZFYVE1, ZFYVE26, ZKSCAN1, ZMYM4, ZMYM5, ZMYND11, ZMYND8, ZNF106, ZNF18, ZNF207, ZNF280C, ZNF280D, ZNF292, ZNF34, ZNF395, ZNF451, ZNF558, ZNF566, ZNF568, ZNF583, ZNF609, ZNF713, ZNF827, ZNF84, ZNHIT6, ZRANB1, ZW10, ZXDC, ZZZ3

Column: 12864_2022_8515_MOESM10_ESM.xlsx-E_MapSplice-Unnamed_4
Caption: Additional file 10. 12864_2022_8515_MOESM10_ESM.xlsx
Genes (1665): AACS, AAGAB, AARS1, AASDHPPT, AASS, AATF, ABCA5, ABCB6, ABCC1, ABCC9, ABCD3, ABHD17B, ABL1, ABL2, ABLIM1, ABLIM2, ABRAXAS2, ACACA, ACACB, ACADL, ACADM, ACAT1, ACBD5, ACIN1, ACO2, ACOX1, ACSL1, ACSL3, ACSS3, ACTA1, ACTG1, ACTN2, ACTN4, ACVR1, ACVR2A, ADAM17, ADAM19, ADAMTS20, ADAMTS6, ADAMTS9, ADAT1, ADCY2, ADD1, ADGRG6, ADGRL2, ADIPOR1, ADPRM, AEBP2, AFDN, AFF2, AFF4, AFG3L2, AFTPH, AGBL3, AGGF1, AGL, AGO1, AGO4, AGPS, AHCTF1, AIDA, AIFM2, AIMP1, AKAP9, AKT3, ALCAM, ALDH7A1, ALG14, ALG6, ALPK2, AMACR, AMBRA1, AMOT, AMOTL1, AMPD1, AMZ2, ANGEL2, ANGPT1, ANK1, ANK2, ANK3, ANKDD1B, ANKFY1, ANKHD1, ANKIB1, ANKRA2, ANKRD12, ANKRD13C, ANKRD17, ANKRD2, ANKRD23, ANKRD28, ANKRD44, ANKRD6, ANKS1A, ANO10, ANO5, ANTXR2, ANXA7, AP1AR, AP1B1, AP2A1, AP2A2, AP3S2, APBB2, API5, APLF, APLP2, APOO, APOOL, APPBP2, APTX, ARAF, ARCN1, AREL1, ARFGAP3, ARFGEF1, ARFGEF2, ARFIP1, ARHGAP12, ARHGAP21, ARHGAP23, ARHGAP26, ARHGAP28, ARHGAP6, ARHGEF12, ARHGEF2, ARHGEF26, ARHGEF6, ARID2, ARID4A, ARID4B, ARIH2, ARK2N, ARL1, ARL2BP, ARL6, ARMH3, ARPP19, ARPP21, ART3, ASAH1, ASAP2, ASB1, ASB4, ASXL1, ATAD1, ATAD2, ATE1, ATF7IP, ATF7IP2, ATG14, ATG16L1, ATG2B, ATG4C, ATG7, ATP11C, ATP13A1, ATP13A3, ATP1A2, ATP2A1, ATP5F1A, ATP5F1B, ATP6V0A2, ATP6V1C1, ATP7A, ATP9A, ATR, ATRN, ATRNL1, ATRX, ATXN2, ATXN2L, ATXN7L1, AVL9, AZI2, AZIN1, B3GLCT, BAG1, BARD1, BAZ1A, BAZ1B, BAZ2B, BBS2, BBS7, BCAM, BCAT1, BCL2L13, BDP1, BICC1, BICRAL, BIN1, BIRC2, BIRC6, BLTP1, BLTP2, BMPR1A, BMPR1B, BMPR2, BOLL, BRAF, BRCA1, BRD10, BRD4, BTBD7, BUD23, BZW1, C19orf47, C1orf21, C2CD3, C2orf42, C2orf76, C6orf89, CAB39L, CACNA2D1, CACNB2, CALCOCO2, CAMK2D, CAMSAP2, CANX, CAPN3, CAPN7, CAPRIN1, CARF, CARNMT1, CASD1, CASP10, CAST, CAT, CBFA2T2, CBL, CBX1, CCDC126, CCDC149, CCDC186, CCDC47, CCDC6, CCDC66, CCDC69, CCDC93, CCNC, CCNH, CCNI, CCNK, CCNYL1, CCSER2, CCT3, CD44, CDC14A, CDC26, CDC27, CDC42, CDC42BPA, CDC42BPB, CDK13, CDK14, CDK5RAP1, CDK8, CDKAL1, CEACAM16, CELSR3, CENPK, CEP135, CEP162, CEP192, CEP295, CEP63, CEP70, CFLAR, CHCHD3, CHD1, CHD2, CHD7, CHD8, CHM, CHORDC1, CHUK, CKAP5, CLCN1, CLEC2D, CLIP1, CLIP4, CLNS1A, CLPX, CMAS, CMPK2, CMYA5, CNN2, CNNM3, CNOT1, CNOT11, CNOT2, CNOT6L, CNTLN, COG6, COG7, COL11A1, COL14A1, COL1A2, COL3A1, COL5A3, COPA, COPG2, COPRS, COX5A, CPEB3, CPEB4, CPED1, CPNE3, CPSF3, CPT2, CREBBP, CRIM1, CRLS1, CSDE1, CSGALNACT2, CSNK1E, CSNK1G3, CTIF, CTNNA1, CTR9, CTSS, CTSV, CUL1, CUL5, CUX1, CWC27, CWF19L2, CYRIB, DARS1, DARS2, DBT, DCAF1, DCAF10, DCAF13, DCAF17, DCBLD1, DCDC1, DCLRE1C, DCP2, DCUN1D1, DCUN1D2, DCUN1D4, DDHD1, DDHD2, DDI2, DDX17, DDX21, DDX31, DDX46, DDX50, DDX52, DDX54, DDX6, DEK, DENND10, DENND4A, DENND4C, DENND5A, DENND6A, DEPDC5, DEPTOR, DERA, DERL1, DHRS1, DHRS7C, DHX16, DHX36, DHX37, DHX8, DICER1, DIP2B, DISC1, DLD, DLG1, DLGAP5, DMD, DMXL1, DNAJC1, DNAJC10, DNAJC11, DNAJC13, DNAJC14, DNAJC16, DNAJC2, DNAJC7, DNAL1, DOCK9, DOP1B, DPP8, DPY19L1, DPYSL2, DRG1, DST, DTL, DTNBP1, DYNC1LI1, DYSF, DZIP3, E2F3, E2F6, EAPP, EARS2, EBF3, ECD, ECH1, ECPAS, ECSIT, EDC3, EDEM3, EDRF1, EEA1, EEF2K, EFCAB11, EFR3A, EFR3B, EFTUD2, EIF2B5, EIF3A, EIF3E, EIF4A2, EIF4A3, EIF4E3, ELL2, ELP1, ELP2, EMC2, EMC3, EML4, EMSY, ENAH, ENO1, ENOPH1, ENPEP, ENPP2, ENTREP1, EP300, EP400, EPB41, EPHA3, EPHB2, EPM2A, EPRS1, EPS15, ERBIN, ERC1, ERCC6, ERCC6L2, ERCC8, ERG, ERGIC1, ERGIC2, ERI3, ERMP1, ESCO1, ESD, ESR1, ESYT2, ETFA, ETFDH, EWSR1, EXOC1, EXOC2, EXOG, EXOSC9, EXTL3, EYA3, EZH1, EZH2, F8, FAF2, FAM114A2, FAM120A, FAM133B, FAM13B, FAM13C, FAM177A1, FAM185A, FAM193B, FAM53B, FAN1, FANCD2, FANCM, FBLIM1, FBP2, FBXL20, FBXL4, FBXO11, FBXO30, FBXO38, FBXO9, FBXW4, FBXW8, FCHO2, FCHSD2, FDFT1, FER, FERMT2, FERRY3, FES, FGD6, FGF13, FGFR1, FGFR1OP2, FH, FHIP1A, FHIP2A, FHOD3, FILIP1, FKBP8, FKBP9, FKTN, FLT1, FLVCR1, FMNL2, FMO4, FNBP1L, FNDC5, FOXK1, FOXK2, FOXM1, FOXN2, FOXO1, FOXO3, FRA10AC1, FRAS1, FRMD4B, FRMD6, FRRS1, FUBP1, FUNDC2, FXR1, FYCO1, FYTTD1, G2E3, G3BP1, GAB2, GABBR1, GABPB2, GALK2, GALNT1, GALNT11, GALNT2, GAN, GANC, GAPVD1, GARRE1, GART, GBA1, GBF1, GCC2, GDAP2, GDI2, GET3, GFPT1, GGCX, GGNBP2, GIPC2, GKAP1, GLCCI1, GLG1, GLS, GLYR1, GMPR, GMPR2, GNAI2, GNL3, GOLGA4, GOLGA5, GOLPH3L, GORASP2, GOSR1, GPALPP1, GPAM, GPAT3, GPATCH2L, GPBP1, GPHN, GPKOW, GRAMD1C, GRB10, GRIP2, GRM4, GSK3B, GTF2E2, GTF2I, GTF3C1, GUCY1A2, GULP1, GYS1, HACE1, HADH, HADHA, HARS2, HBS1L, HDAC2, HDLBP, HEATR5A, HEATR5B, HECTD1, HELQ, HERC1, HERC3, HIP1, HIPK1, HIPK3, HMBOX1, HMGCL, HMMR, HNRNPM, HNRNPU, HOMER1, HPS3, HPS5, HSD17B12, HSDL2, HSF2, HSF2BP, HSPA13, HSPA4, HSPA9, HSPB8, HSPD1, HTT, HUWE1, HYCC1, IBTK, IDE, IDH1, IDH2, IDH3A, IFRD1, IFT25, IFT46, IGDCC4, IGF2R, IKZF2, IL1R1, IL4R, IL6R, IL6ST, ILF3, IMMP1L, IMMT, INO80, INO80D, INPP4B, INPP5F, INSR, INTS10, INTS14, INTS2, INTS8, INVS, IPO7, IPO8, IQCB1, IRAG1, ISM1, ITCH, ITGA2, ITGAV, ITGB8, ITM2B, ITSN2, JAG2, JAK2, JMJD1C, JPT1, KANSL1, KANSL1L, KANSL2, KAT14, KAT6A, KAT6B, KATNAL1, KATNBL1, KBTBD2, KCMF1, KCNN2, KCNQ5, KCNT2, KCTD9, KDM1A, KDM3A, KDM3B, KDM5B, KDM7A, KDR, KIAA0232, KIF13B, KIF1B, KIF21A, KIF5B, KLF9, KLHDC8B, KLHL20, KLHL24, KLHL3, KMT2E, KPNA1, KPNB1, KREMEN1, KRIT1, KTN1, KYAT1, L3MBTL3, LACTB2, LAMC1, LAPTM4B, LARP4B, LCORL, LDB2, LDHA, LDLRAD3, LHFPL2, LIN54, LIX1L, LMAN1, LMBR1L, LMBRD2, LMLN, LNPK, LONRF1, LPGAT1, LRCH1, LRCH2, LRCH3, LRGUK, LRIG1, LRP2BP, LRP4, LRP5, LRP6, LRPPRC, LRRC40, LRRFIP2, LRRK2, LSG1, LSM11, LSM14A, LTN1, LTO1, LUC7L, LVRN, LYRM7, LYST, MACF1, MACROH2A1, MADD, MAGT1, MAN1A2, MAN2A1, MANEA, MAP2K4, MAP3K2, MAP3K20, MAP3K21, MAP3K3, MAP7D3, MAPK1, MAPK8, MARCHF6, MARCHF7, MASTL, MBNL1, MBTD1, MBTPS2, MCCC1, MCMBP, MCUR1, MDM2, MDM4, ME1, MED14, MED15, MED21, MED6, MEF2C, MEMO1, METAP2, METTL14, METTL25, METTL5, METTL8, METTL9, MFSD11, MGRN1, MIB1, MICAL3, MICU1, MICU2, MICU3, MIER3, MIGA1, MINDY1, MINDY3, MITD1, MIX23, MKLN1, MLH3, MLLT10, MMAA, MMP16, MMS19, MOCS2, MON2, MORC3, MPDZ, MPHOSPH10, MPHOSPH8, MPHOSPH9, MRPL42, MRPS35, MRPS5, MRS2, MRTFA, MSH3, MSMO1, MSRA, MTARC2, MTERF3, MTFR1, MTHFD1, MTHFSD, MTIF2, MTM1, MTMR1, MTMR14, MTMR2, MTMR3, MTOR, MTREX, MTSS1, MTX2, MX2, MYBPC1, MYBPH, MYCBP2, MYH1, MYH14, MYH9, MYL1, MYO18B, MYO1E, MYO5A, MYOM1, MYOT, MYPN, N4BP1, N4BP2, NAA15, NAA16, NAA35, NAA50, NADK2, NAF1, NAP1L1, NARS1, NARS2, NBR1, NCBP3, NCKAP1, NCOA1, NCOA2, NCOA3, NCOA4, NCOA5, NCOA6, NCOR1, NDFIP2, NDRG3, NDUFA10, NDUFS1, NDUFV2, NECTIN3, NEK1, NEK9, NELFCD, NEMF, NEMP2, NEXN, NF1, NFAT5, NFATC2, NFYC, NGLY1, NHEJ1, NIBAN3, NID2, NIN, NIPAL3, NIPBL, NKAP, NKTR, NLE1, NMT1, NNT, NOL10, NOP58, NOS1, NOTCH2, NOX4, NPAT, NPEPPS, NPRL3, NPTN, NR1H3, NR2C1, NR3C2, NRDC, NRK, NSD1, NSD2, NSD3, NSL1, NSUN2, NUCB1, NUCKS1, NUDCD3, NUDT9, NUP153, NUP155, NUP188, NUP98, NUS1, OAT, OBI1, ODAD4, ODR4, OPHN1, ORC3, ORC4, ORC5, OSBP, OSBPL1A, OSBPL6, OSBPL8, OSBPL9, OSGEPL1, OSGIN2, OTUD4, OTUD7B, OXCT1, OXNAD1, P2RX6, P4HA1, P4HA3, PAAF1, PABPC4, PAFAH1B1, PAFAH2, PAICS, PAIP1, PAK1, PAK2, PALM2AKAP2, PALMD, PAN3, PANK1, PANK2, PAPOLA, PARD3, PARG, PARP1, PARP4, PBX1, PCCB, PCDH17, PCF11, PCGF3, PCID2, PCMT1, PCMTD1, PCNX1, PCNX4, PCYT1A, PDCD4, PDCL3, PDE5A, PDE6A, PDE7A, PDE7B, PDHA1, PDHX, PDIA5, PDK1, PDK4, PDLIM5, PDS5A, PEAK1, PECAM1, PECR, PER1, PFKFB1, PGLS, PGM1, PGM2L1, PGM3, PHC3, PHF20L1, PHF8, PHKB, PHTF1, PHTF2, PHYHIPL, PI4KA, PIGN, PIGX, PIK3C2B, PIK3C3, PIKFYVE, PINK1, PIR, PITPNM2, PKD2, PKM, PKN2, PLCB1, PLCB4, PLCE1, PLCL1, PLCL2, PLEKHA5, PLEKHM1, PLPP1, PLPP3, PLXDC1, PMS1, PMS2, POGZ, POLB, POLDIP3, POLH, POLI, POLK, POLR3E, POPDC1, POPDC2, POPDC3, POU2F1, POU6F1, PPARA, PPFIBP1, PPHLN1, PPIG, PPIL1, PPIL4, PPM1B, PPM1G, PPP1CB, PPP1CC, PPP1R21, PPP2CB, PPP2R1B, PPP2R5A, PPP3CB, PPP4R3A, PPP4R3B, PPP6R2, PPP6R3, PPTC7, PRCC, PRDM4, PRDM5, PRELID2, PREPL, PREX2, PRKAA2, PRKACA, PRKAR1A, PRKAR2A, PRKCA, PRKCI, PRKCQ, PRKD2, PRKD3, PRKDC, PRKRIP1, PRMT1, PRMT9, PRPF39, PRPF40A, PRPF8, PRRC2C, PSMA4, PSMA6, PSMC6, PSMD13, PSMD2, PSME4, PSPC1, PSPH, PSTPIP2, PTBP1, PTBP3, PTCD3, PTDSS1, PTEN, PTGES3, PTK2, PTP4A2, PTPN11, PTPN21, PTPN4, PTPN9, PTPRA, PUM2, PXK, PYGM, QKI, QRICH1, QSER1, QTGAL, RAB10, RAB11A, RAB14, RAB18, RAB21, RAB23, RAB3GAP1, RAB3GAP2, RAB4A, RABGEF1, RABGGTA, RAD23B, RAD51, RAD52, RALA, RALGPS1, RANBP17, RANBP9, RAP1B, RAPGEF2, RAPGEF4, RAPH1, RASA1, RASSF2, RAVER2, RB1, RBBP4, RBBP7, RBL1, RBM20, RBM26, RBM33, RBM39, RBM5, RBM6, RBMS2, RBPJ, RC3H1, RCC1, RCHY1, RCOR1, RCSD1, RDH11, RDX, RELCH, RELL1, REPS1, REV1, REXO4, RGS7, RHEB, RHOBTB3, RHOT1, RIC1, RIC8B, RICTOR, RIF1, RILPL1, RIMOC1, RIMS1, RINT1, RIOK2, RIPOR2, RLIG1, RMDN1, RMND1, RMND5A, RNF10, RNF111, RNF121, RNF13, RNF138, RNF14, RNF141, RNF149, RNF157, RNF180, RNF2, RNFT1, RNPS1, ROCK1, ROCK2, RPAP1, RPAP2, RPF2, RPN1, RPRD1B, RPRD2, RPS10, RPS6KA3, RPS6KA6, RPS6KB1, RRP15, RSF1, RSRC2, RTF1, RUFY1, RUFY2, RUFY3, RUNX1T1, RUSC2, RXFP1, RYK, RYR1, SAE1, SAMD4A, SAMD8, SARNP, SART3, SAV1, SBNO1, SCAF11, SCAF4, SCAF8, SCAI, SCAP, SCCPDH, SCML2, SDAD1, SDK2, SEC23A, SEC23B, SEC24A, SEC24B, SEC31A, SEC63, SECISBP2L, SELENOI, SEMA6C, SENP2, SENP5, SENP6, SENP7, SEPTIN6, SEPTIN7, SEPTIN8, SEPTIN9, SETD2, SETD3, SETD7, SETDB2, SETX, SFXN4, SGCB, SGO1, SGPL1, SGSM3, SGTA, SH3BGR, SH3BP2, SH3GL3, SH3PXD2A, SH3RF1, SHOC2, SHPRH, SIK3, SIMC1, SIPA1L2, SIRAL2, SIRT1, SIRT2, SKIC8, SKP2, SLAIN2, SLC12A2, SLC22A3, SLC25A16, SLC25A24, SLC25A26, SLC25A3, SLC25A36, SLC25A46, SLC29A2, SLC30A7, SLC30A9, SLC33A1, SLC35E1, SLC35F5, SLC38A1, SLC38A10, SLC38A4, SLC38A9, SLC43A2, SLC45A4, SLC4A1AP, SLC4A7, SLC7A2, SLC8A3, SLC9A2, SLC9A6, SLC9A7, SLCO5A1, SLK, SMAD2, SMAD3, SMAD4, SMAD5, SMAP2, SMARCA2, SMARCA5, SMARCB1, SMC3, SMC4, SMC6, SMG7, SMS, SMTNL2, SNAP47, SNAP91, SNAPC3, SNRK, SNRNP27, SNRNP40, SNTB2, SNX13, SNX14, SNX27, SNX30, SNX9, SOAT1, SON, SOS2, SOX13, SPARCL1, SPAST, SPATA6, SPATS2L, SPECC1L, SPICE1, SPPL2A, SPPL3, SPRED1, SPRED2, SPSB2, SPTB, SRBD1, SRFBP1, SRP54, SRPK1, SRPK2, SRSF1, SRSF11, SS18, SSBP2, SSH2, ST13, ST7L, ST8SIA2, STAG2, STAM2, STARD7, STAT5A, STIM1, STK17A, STK26, STK3, STOM, STON2, STRBP, STT3A, STT3B, STX12, STX17, STXBP3, STYX, SUCLA2, SUCLG1, SUGT1, SULF1, SUMF1, SUZ12, SVIL, SWT1, SYDE2, SYNCRIP, SYNE2, SYNE3, SYNJ1, SYNJ2BP, SYNRG, SYT12, TACC2, TAF11, TAF4B, TAF6L, TANC2, TANK, TAOK3, TAPT1, TARBP1, TARS1, TASOR, TATDN3, TBC1D14, TBC1D15, TBC1D19, TBC1D22A, TBC1D32, TBC1D5, TBC1D8, TBCD, TBL1Y, TBX15, TCERG1, TCP1, TCTN1, TDG, TEAD1, TEAD4, TENT2, TERF1, TESK2, TET2, TEX10, TEX2, TEX9, TFRC, TGDS, TGFBR1, TGFBRAP1, THOC2, THOC7, THUMPD2, TIGAR, TIMP2, TIPIN, TIPRL, TLE4, TLK1, TLK2, TM9SF3, TMC7, TMED10, TMEM120B, TMEM131, TMEM161B, TMEM245, TMEM255A, TMEM260, TMEM33, TMEM38A, TMEM39A, TMEM43, TMEM44, TMEM59, TMEM65, TMEM87A, TMOD1, TMOD3, TMTC3, TMX1, TNFRSF21, TNIK, TNKS2, TNNC2, TNNT1, TNPO1, TNS3, TOGARAM1, TOMM20, TOP1, TOP2A, TOP2B, TOX, TP63, TPD52, TPK1, TPM1, TPM2, TRA2A, TRAF5, TRAF6, TRAK1, TRAM1, TRAP1, TRAPPC11, TRAPPC13, TRAPPC4, TRAPPC6B, TRAPPC9, TRIM37, TRIM72, TRIP11, TRMT11, TRPC4, TRPM7, TRRAP, TSHZ2, TSLIG3B, TTBK2, TTC13, TTC17, TTC23, TTC3, TTC39C, TTC4, TTL, TTLL7, TUBD1, TUBGCP3, TUBGCP4, TUT4, TUT7, TXNIP, TXNL1, TXNRD3, U2SURP, UACA, UBAC2, UBAP2, UBE2D2, UBE2G1, UBE2G2, UBE2H, UBE2J2, UBE2K, UBE3A, UBE3B, UBN2, UBP1, UBQLN1, UBR1, UBXN4, UCHL3, UFL1, UIMC1, UNC45B, UPRT, URI1, UROS, USF3, USP12, USP16, USP18, USP24, USP25, USP30, USP33, USP37, USP4, USP45, USP53, USP7, USP8, USP9Y, UTP18, UTP6, UVRAG, UXS1, UXT, VAPB, VASH2, VAV2, VAV3, VCAN, VCL, VDAC1, VIPAS39, VIRMA, VLDLR, VMP1, VPS13A, VPS26A, VPS36, VPS45, VPS4B, VPS53, VRK2, VTA1, WAC, WAPL, WASF3, WBP11, WDFY3, WDHD1, WDR26, WDR33, WDR36, WDR48, WDR7, WDR70, WDR75, WDR76, WHAMM, WIPI1, WNK1, WRN, WSB2, WWC3, WWP1, XPA, XPC, XPO1, XPO4, XPO6, XPO7, XPR1, XRCC4, XRCC5, XRN1, XRN2, XYLT2, YAP1, YBX3, YIPF1, YME1L1, YTHDC2, ZBTB10, ZBTB11, ZC3H12C, ZC3H14, ZC3H15, ZC3H6, ZCCHC7, ZDHHC20, ZDHHC3, ZDHHC7, ZFAND6, ZFPM2, ZFYVE1, ZFYVE26, ZFYVE9, ZKSCAN1, ZMYM4, ZMYM5, ZMYND11, ZMYND8, ZNF106, ZNF12, ZNF18, ZNF207, ZNF280C, ZNF280D, ZNF292, ZNF34, ZNF382, ZNF395, ZNF451, ZNF558, ZNF568, ZNF583, ZNF609, ZNF713, ZNF827, ZNF84, ZNHIT6, ZRANB1, ZSWIM6, ZW10, ZXDC, ZZZ3

Column: 12864_2022_8515_MOESM12_ESM.xlsx-C-Unnamed_1; 12864_2022_8515_MOESM12_ESM.xlsx-H-Unnamed_3
Caption: Additional file 12. 12864_2022_8515_MOESM12_ESM.xlsx
Genes (25): ANKRD2, ATF3, CALCRL, CCL5, CFL2, COPS2, DLG1, ENG, FOXN2, ID2, IGF1, ITGA8, LAMP2, MAFF, MEF2D, MEOX2, MSTN, MTM1, MYOD1, NR4A3, PFKM, PLAGL1, RB1, SOX11, TIPARP

Column: 12864_2022_8515_MOESM12_ESM.xlsx-E-Unnamed_1
Caption: Additional file 12. 12864_2022_8515_MOESM12_ESM.xlsx
Genes (26): ACTN2, ANKRD1, ANKRD2, ATF3, BIN1, CHRNB1, CLCN1, COPS2, FBXO40, FKBP1A, FOXN2, H3-3A, IFRD1, LEMD2, LMOD2, MAFF, MEF2D, MYBPC1, MYF6, PLAGL1, RB1, SCN7A, TMOD1, TMOD4, TPM3, TPM4

Column: 12864_2022_8515_MOESM12_ESM.xlsx-G-Unnamed_1
Caption: Additional file 12. 12864_2022_8515_MOESM12_ESM.xlsx
Genes (13): ANKRD1, ATF3, CAV1, COPS2, MAPK14, MEF2C, MEF2D, MEOX2, MYF6, PPARD, RHOA, SIX1, SRPK3

Column: 12864_2022_8515_MOESM12_ESM.xlsx-I-Unnamed_2
Caption: Additional file 12. 12864_2022_8515_MOESM12_ESM.xlsx
Genes (25): ACTN2, ANKRD1, ANKRD2, ATF3, BIN1, CHRNB1, CLCN1, COPS2, FBXO40, FKBP1A, FOXN2, H3-3A, IFRD1, LEMD2, LMOD2, MAFF, MEF2D, MYBPC1, MYF6, PLAGL1, RB1, SCN7A, TMOD1, TPM3, TPM4

Column: 12864_2022_8515_MOESM12_ESM.xlsx-J-Unnamed_2
Caption: Additional file 12. 12864_2022_8515_MOESM12_ESM.xlsx
Genes (8): ANKRD1, ATF3, COPS2, MAPK14, MEF2C, MEF2D, MEOX2, SIX1
